Paper: PMC6590480
Gene lists read by software from the paper's tables and supplementary files (Rummagene). Names were converted to human gene symbols, whatever the organism studied; row order is not kept.

Column: PATH-247-333-s006.docx-0-Gene
Caption: Supplementary Material and Methods  Click here for additional data file
Genes (18): ACVR2A ACVR2B BMP2 BMP4 BMP7 BMPR2 CDH2 CDH5 COL1A1 FN1 GAPDH PECAM1 RUNX2 SNAI1 SNAI2 TWIST1 ZEB1 ZEB2

Column: PATH-247-333-s006.docx-2-Antibody
Caption: Supplementary Material and Methods  Click here for additional data file
Genes (6): ACVR2A ACVR2B BMPR2 GAPDH SMAD1 SMAD2
